Paper: PMC9364989
Gene lists read by software from the paper's tables and supplementary files (Rummagene). Names were converted to human gene symbols, whatever the organism studied; row order is not kept.

Column: dddt-16-2627.nxml--Genes
Caption: expression was normalized to GAPDH expression. The sequences of the primers are listed in **Table 1**  Primers Used for the Real-Time Quantitative Polymerase Chain ReactionADAMTS5MMP13COL2A1ACANGAPDH
Genes (5): ACAN, ADAMTS5, COL2A1, GAPDH, MMP13
